Paper: PMC4299486
Source: Rummagene, which extracts columns of genes from supplementary tables. Genes are given as human symbols even where the study used another organism, and not in the table's order.

Column: 12864_2013_Article_6820.nxml--Gene
Caption: in triplicate. The forward and reverse primers used for qPCR are listed in Table **4**  Forward and reverse primers used for qPCR validation of RNA-seqSPSB4TRPC5BNC1ANGPTL4LIMS2ERC2S100A1FGF14DIO3
Genes (9): ANGPTL4, TRPC5, LIMS2, ERC2, BNC1, FGF14, SPSB4, S100A1, DIO3
